Gene lists read by software from the paper's tables and supplementary files (Rummagene). Names were converted to human gene symbols, whatever the organism studied; row order is not kept.

Genes (11): ADA, BMP2, CCR1, CDH2, H2BC11, L1CAM, PCDH10, PLCH1, SCN5A, SOCS2, VWA1
Column: v1.xml-Table_1-Gene

Paper: PMC8068591
